Source: Rummagene, which extracts columns of genes from supplementary tables. Genes are given as human symbols even where the study used another organism, and not in the table's order.

Genes (500): PCNT, TREML1, SGIP1, VRK1, HDLBP, TMEM63B, CEP44, JAZF1, H4C1, ENDOD1, TRAPPC3L, DPAGT1, ATF2, YOD1, RNF11, CKS2, RPS10, MFHAS1, H1-5, CSMD2, RGS14, BTRC, PSD3, FBXO9, AIDA, ABCG1, NEXN, H2AC20, PANK3, UIMC1, ATG9A, CTNND1, TMCC2, ARHGEF10, ST13, MRC2, LRRC8B, GCLC, DDIT3, GNAS, ZBTB44, ST7L, FBXL6, TUBB2A, TCF4, JAK1, PSMF1, H4C6, RSRC1, DNAH12, ALOX12, SLC25A51, H2AZ1, PDXDC1, PPP1CB, FHDC1, CNPPD1, CXCL1, DIAPH3, CD226, EIF3J, RPA1, SSX2IP, CDKN1B, NAA16, H3C13, SLC25A37, NFIX, ZC3H14, TRIM58, H1-0, IMMP2L, UBE2H, NPIPB3, SPDL1, GMPR, AGO2, POLE4, CLIC4, PTK2, ASCC2, MFSD2B, BCL2L13, GNG11, USP17L15, ISG20, UBE2K, GKAP1, MT2A, H2AC4, USP17L29, DNAJC6, TESC, ARMC3, NAPG, RPTOR, H2BC21, CD3D, CHEK2, RPL27A, AP2A1, UBE2E3, ARL6IP1, BUB1, NPIPB4, STRN3, SLC25A52, GPX1, NFIB, PIP5K1B, KATNAL1, SMAD1, RNF14, RPS27, PDGFC, POC1B, CMTM5, OR51E1, SLC71A2, AKAP7, FAXDC2, RBM38, H2BC5, YDJC, CCDC77, DNM3, DCUN1D1, UBE2O, REXO2, FAM20B, EPB41, AKR1E2, ARHGAP11B, MT1A, CDC14B, CKAP2L, DOCK4, MFAP3L, BRIX1, ANKH, SLC14A1, ANKRD13C, HINT1, MRPS16, GOLIM4, H4C2, SLC36A1, PCGF5, THBS1, YBX1, GID8, PIM1, CHPT1, TRAK2, HAGH, KIF18A, KMT5A, ARL4A, SKP1, SMOX, ABI2, GON4L, RNF123, KAT2B, PGM2L1, P2RY12, IFT80, SBDS, ARHGAP18, MRPS21, CRPPA, CSPP1, CCL3L3, ZNF451, ACADM, CEBPD, EHD3, RPS6KB1, NPIPB5, ATAD5, MED1, RLIG1, STRADB, SIAE, GYPA, CCDC15, CLCN3, GALNT5, CCDC66, ALDH5A1, KCNH2, XPO7, ERMAP, CENPF, RPL27, MSI2, DPCD, AURKA, SLC48A1, NEK1, RNF10, NID1, LCE3A, CYP2F1, TMEM131, ASAP1, DYRK3, ZC3H13, MARCHF6, DCAF6, G0S2, BPTF, MCUR1, FOS, STEAP1, LARP1B, KIAA1328, GABARAPL2, SH3BGRL2, MXI1, GSPT1, PTGES3, R3HDM4, CA8, ABLIM3, ACADL, MTRF1, SFT2D2, HECTD4, PSME4, TADA2A, KCTD9, TFDP1, MARCHF8, LPIN2, H2AC19, ZMAT2, MRPS34, CANT1, LCOR, ELOVL7, PIK3C3, ANKRD18B, LIN54, SEC14L4, WRN, DNAJB4, FAU, PF4, RHBDD1, BBX, USP47, SHISA4, USP37, CD36, NCKAP1, COMMD6, PHOSPHO1, QSOX2, UBB, CDC42BPA, TMOD3, WEE1, BMP6, DMC1, GPD2, H2AC18, CASC3, CCL4L2, H2BC18, CCDC14, AGPAT4, DUSP6, PA2G4, CEP128, PHLPP2, TCP11L2, UROS, SLC25A38, GAB1, RPL5, COBLL1, ANK1, DAB2, TDRP, GRINA, NDUFB9, RPL13A, STOM, TSPAN9, PTGS2, USP17L28, NRGN, SKA3, BNIP3L, NFIL3, DDB1, KIAA1586, NEDD4L, RC3H2, CLINT1, KIF23, DYNLT1, C9orf40, ACP1, TBC1D31, DMTN, NUDT4, SPECC1, ABCB10, DYNLRB1, TERF2, RNF19A, SFXN1, TFDP2, NUP54, AP2M1, GAS2L3, ZNF512, CD2AP, PLOD2, PEAK1, PPME1, POLR1D, ZNF236, DNAJB2, PPM1A, MAP2K3, TTPAL, MIMS2, MBD5, RPS18, TTC7B, MAF1, CDKN1A, LCN2, PLS1, INPP4B, CENPK, CEP192, CLEC1B, ZRANB1, CAMK2G, TMEFF1, ABCC3, MMRN1, GRAP2, HDGF, CKLF, SF3B5, ENDOV, HPS1, STK11, SEC62, RBL1, SLC18B1, CDH1, GZMK, LST1, EPB41L4A, CHD9, UMAD1, RPS7, SRRD, VCP, USP17L25, NPIPA3, ADIPOR1, POLQ, STX2, LRCH3, TBC1D22B, ATP9B, DCAF10, TUBB1, UBALD1, IGF2BP2, SLC7A5, TRIM23, TTLL7, GCNT2, ELOF1, H3C1, CTDSPL, TTC38, HBG2, RMND5A, ZNF664, CALD1, DPF3, CLEC16A, BLOC1S1, H2AC21, H1-4, ANKRD36B, TCEA1, RHOBTB1, PDE3A, VPS50, ANLN, LTBP1, FBXO30, TBL1XR1, GINS1, RGS10, UBAP1, ELK4, H1-3, POLM, PRR5-ARHGAP8, BRCA1, RHCE, DNAH14, AFF1, RPL9, LRRN3, SPTA1, H3C4, TASOR2, GYPE, H4C14, TBCEL, PMAIP1, NPIPB6, USP12, ADIPOR2, YIPF3, NFIA, TSGA10, AGPAT3, DLG1, PTMS, TMEM158, RASGRP3, SWT1, BAG6, TRIP12, FAM117A, YY1AP1, HEPACAM2, SUSD1, TPM1, USP44, POLE2, CIZ1, LTF, PLCL2, CNTRL, FURIN, CAPRIN2, NR4A2, CCNE2, PCGF6, GP1BB, COX4I1, CTSB, SHARPIN, MARK3, MCOLN1, TFRC, KDM7A, FGFR1OP2, RPS27A, TSPAN5, TAF4B, LEPR, ANO6, TBPL1, B4GALT3, VCF1, ASPM, SEPSECS, NOXO1, EEF1B2, ATP2C1, MAP2K7, ATAD2B, KIF15, ARHGEF12, ASAP3, ZNF626, ORMDL3, ZFHX2, PLVAP, NCAPG, H4C15, GABBR1, TRIM10, ACKR1, IKZF5, PRR11, SLC7A1, RANBP17, MYLK, TPX2, NPIPA2, GNA12, PHF7, KNTC1, METRNL
Column: 13098_2025_1723_MOESM4_ESM.csv--Gene

Genes (73): AURKA, BNIP3L, CREG1, GOLGA1, PTGES3, FOXO3, AP2M1, TNFAIP3, PGRMC1, SLC6A8, RNF19A, AP2A1, SGK1, VCL, WDR44, APP, ATAD2B, CTNND1, SUCO, KIF23, FNBP1L, TFPI, TMEM245, RBL1, PPP1CB, PLCL2, GOLIM4, CDC27, MMS22L, QSER1, POLR3G, SLC25A23, AGPAT3, SLC2A1, SLC38A9, CKS2, TM9SF3, SLC7A1, CPNE8, RNPS1, YOD1, MAP4K3, WBP2, KIF2A, CALD1, ANO6, PLOD2, SSX2IP, TMEM138, VCF1, HDGF, WNK1, SLC71A2, ELL2, UHMK1, ZNF451, ORMDL3, NCKAP1, TFRC, ERH, DUSP1, IER2, PPP3R1, RHOB, CERK, TSC22D1, DYNC1LI2, ANKH, DAB2, ARL6IP1, PRC1, PCGF5, REEP4
Column: 13098_2025_1723_MOESM5_ESM.csv--mRNA

Genes (32): AURKA, TFRC, CTNND1, ARL6IP1, PPP1CB, PLCL2, VCF1, ZNF451, DAB2, AGPAT3, BNIP3L, AP2M1, PCGF5, SLC7A1, SSX2IP, KIF23, ANKH, RNF19A, AP2A1, CKS2, ANO6, ORMDL3, NCKAP1, PLOD2, RBL1, GOLIM4, YOD1, ATAD2B, HDGF, PTGES3, CALD1, SLC71A2
Column: 13098_2025_1723_MOESM6_ESM.csv--Gene

Paper: PMC12076923
